Gene lists read by software from the paper's tables and supplementary files (Rummagene). Names were converted to human gene symbols, whatever the organism studied; row order is not kept.

Genes (10): F8, F5, F3, F7, F9, ATP5PF, F10, F12, F2, F11
Column: polymers-13-00079.nxml--Reference; polymers-13-00079.nxml--Material
Caption: the internal microstructure. The mechanical properties determined from uniaxial tensile tests are summarized in **Table 2**  Mechanical properties under tensile force: Young’s modulus and elongation at break for all characterized materials; surface hardness and contact angles measurement (wettability). Measurements done at week 0 (W0) and after 4 weeks aging (W4)F1F2F3F4F5F6F7F8F9F10F11F12F13

Paper: PMC7795375
